Paper: PMC3921621
Gene lists read by software from the paper's tables and supplementary files (Rummagene). Names were converted to human gene symbols, whatever the organism studied; row order is not kept.

Column: v1.xml-Table_1-Gene_Symbols
Genes (21): ACAD9, ADCY5, ARHGAP31, ATP2C1, CASR, CNBP, CSTA, GATA2, GP9, HGD, IFT122, ILDR1, IQCB1, MRPL3, MYLK, RHO, SLC49A4, TRH, UMPS, UPK1B, UROC1
